Gene lists read by software from the paper's tables and supplementary files (Rummagene). Names were converted to human gene symbols, whatever the organism studied; row order is not kept.

Genes (8): ALK BRAF EGFR FGFR1 KRAS MET RET ROS1
Column: fimmu-10-00954.nxml--Unnamed_0
Caption: and current FDA-approved therapies to target the known mutations in NSCLC are summarized in **Table 1**  Genomic alterations of lung cancerEGFRKRASFGFR-1ALKMETROS1RETBRAF

Paper: PMC6522855
